Paper: PMC6068000
Gene lists read by software from the paper's tables and supplementary files (Rummagene). Names were converted to human gene symbols, whatever the organism studied; row order is not kept.

Column: v1.xml-Table_2-Primer
Genes (5): IL10, CCL2, GAPDH, TLR2, ELANE
